Paper: PMC7458443
Source: Rummagene, which extracts columns of genes from supplementary tables. Genes are given as human symbols even where the study used another organism, and not in the table's order.

Column: aba5031_Tables_S1_to_S5.xlsx-S2_genes-Table_S2_Summary_and_genes_and_plasmids
Caption: aba5031_Tables_S1_to_S5.xlsx
Genes (11): CD200R1, CD200, SIRPA, CD47, CD274, TNFSF9, TNFRSF9, PDCD1LG2, CD80, PDCD1, CTLA4

Column: aba5031_Tables_S1_to_S5.xlsx-S2_genes-Unnamed_8
Caption: aba5031_Tables_S1_to_S5.xlsx
Genes (6): TNFRSF9, CD200R1, CTLA4, CD200, TNFSF9, SIRPA
